Source: Rummagene, which extracts columns of genes from supplementary tables. Genes are given as human symbols even where the study used another organism, and not in the table's order.

Genes (2294): NRXN1 DDX50 SEMA6D PLS3 AIMP1 RNF168 CDC23 B2M ANKRD9 EEF2 CCDC18 OXR1 ATP6AP1 PITPNC1 CDC40 RNF180 CCDC47 TRIOBP CAMSAP2 REV1 DSEL ANLN TIMM23 CAMK2G EMC2 SCARB1 MEIS3 RRP7A GCAT MAF MRPS23 RPS21 ATP13A3 MZT2B GNL3 PCLAF YAF2 SMG1 ZNF428 RBL1 ADAM19 ERG28 ARC EXOSC8 MCUB SRR PIK3R1 SETD5 VOPP1 PLGRKT ASRGL1 OGA AKAP11 TMEM179B ARCN1 GLG1 SEC22C LHFPL6 PLCB1 ZNF92 RNASEH1 THOP1 FAM110B TRMU CMC2 RECQL GAP43 GLRX3 NOP56 AP1S2 HINT1 GOPC EVL GPSM2 TRABD ATP6V0A2 SYNM CORO1C HAGHL ECT2 TRIM28 PPA1 GNPTG MCM7 TET1 KIFC1 MRPL3 DLX2 TXLNA TRIO PHGDH MAP2 NPM3 C1orf21 PITHD1 CENPK PDXK PIERCE1 PWP1 TSC22D1 RBBP4 GSE1 RAN SNX1 MRPL51 HES1 FEN1 TMEM134 MAPT ZFAND5 CDK16 DPYSL2 GRIA4 XRCC5 POM121 SFPQ KIF9 KIAA0586 ITGAV CXADR NES GGH CTSD EPCIP SLC44A1 BCL7C PLK1 CS PAQR6 MRPS34 CPE TOPBP1 PDGFRA UBE2B MED19 C22orf39 CLIP3 CNTLN NUP54 HMGN1 NDUFV3 CD82 ASCL1 PDCD5 DHRS13 EID1 SECISBP2 TMT1B MPG CDK6 LNPK SMC6 GRN AHCY YPEL3 LRP1 IARS2 SPRY1 FOXO3 TUBA1A RIF1 MSH6 SRBD1 OLIG1 MCFD2 KDM5B SLC9D1 TIMM44 ANKRD52 NF2 COL4A1 TIMELESS PRPF8 ATP1A2 PMM1 SMARCD1 CDK4 HOMER1 FUS TEAD1 RRP1B HJURP DDX5 NCAM1 HMGB2 SPRY2 WDR46 DUT FOXRED2 SMC4 WASF3 THRAP3 ALYREF PSPC1 KIF5C TPR CKAP2L NLGN4X PRADC1 SAP30 MSH2 GADD45A TANC2 ENAH OLFM2 TAF7 SCRG1 STX4 H4C3 SP9 QSER1 RBP1 TNK2 ITM2C AP1M1 SRSF7 DNAJB6 DBI PNO1 DHCR7 CDCA5 NASP MAD2L1 ZWINT IGF2BP3 EMP3 PHF14 FOXG1 POLR3K EIF2AK4 FTL CTCF HAUS8 EFHD2 STAU1 DYNLL2 SNTG1 ANAPC7 SRSF1 SUMO3 CSE1L MIMS2 ADGRL3 LPGAT1 MTCL2 EP400 GFAP GAR1 KLF13 PPIA UMPS IQGAP1 TLN1 MTHFD1 MFGE8 TAOK1 TMEM158 CENPV GNG11 NUDT16L1 EIF4A3 ITPR2 HSD17B12 HNRNPA0 JADE1 CKAP4 MUS81 FERMT2 TTYH1 ZC3HAV1 TPRKB RPL22L1 TSPYL1 IVNS1ABP TGS1 GPM6B ASF1B DAXX AP3D1 PUM2 PAFAH1B1 PCNX4 PHF19 CNTRL SNRPC DHX36 ZNF704 NOP58 SSNA1 GRIA2 CDKN2A COX17 NDRG4 TRA2B GPX4 SCARB2 ADGRG1 DKK3 GINS1 CSNK1G2 MAGOH YARS1 GNG2 RBM28 ANP32E KANSL1 CEP78 EIF4EBP1 PBX1 KLHL42 RAD23A RAB3GAP2 CPLANE1 CENPM NMB SH3BGRL SUB1 DENND10 TCEAL8 UACA TIA1 EBPL MZT2A USP3 HSPA14 SULF2 LSM8 CHD6 APRT KPNA2 ARL13B NOP14 FBL SDHC MORF4L2 SEZ6 PTGES3 GASK1B COQ2 LAMTOR1 NOTCH3 INSM1 ABHD12 C15orf40 RHOA MACROD1 ATAD3A SNRPA NDUFB6 SRP72 RAE1 PAX6 PTTG1 SNAP29 CSNK2A2 CHCHD10 RAB13 INKA2 EEA1 DCK RTN3 SET PHLDA3 SLK TMEM98 PXMP2 NHLRC2 FABP7 HAUS6 PIMREG PRPSAP1 SNRPB PRC1 RNF5 H3C2 HCFC1 SMIM30 CEP350 CEP57L1 CDC5L POLR3H PAK1IP1 FXYD6 PHF5A PTPRD TAGLN2 TRIM44 CORO1B MT2A ZFYVE21 LTN1 CHL1 TUBG1 PRKD3 ESCO2 PAWR KDELR2 NDE1 MID1IP1 PSMA5 NOP53 PRAF2 FAM107A ANO6 COL20A1 CD59 CPNE8 CEP15 JOSD2 POLA2 TSG101 CHD1 CAT ABCE1 AIF1L HES4 ADI1 ARHGEF26 IGFBPL1 GSN UBE2R2 NPM1 COPRS RERE ZC3H14 RACK1 CEP57 SSPN CNIH4 DCXR CENPH ANXA6 H1-5 CTNNAL1 SESTD1 EIF4G1 ATM KIF20B CREBZF PID1 KIF11 TPM3 NFIA SOX2 RGS16 TGFB1I1 CACNG4 LSM7 PLEKHB1 SSR2 CBR3 NNT TCF7L2 PLLP BRI3 COA6 STK17A REEP5 SLTM TLE5 ARL4D RPL39L CCNB2 MRPL37 NPY PEPD HMGXB4 KARS1 SF3A1 CADM1 SLBP CEP89 IER2 TOMM7 CHRAC1 NNAT PSMB2 LMNA TPM2 IFI27L2 PYCR1 UBC NOPCHAP1 NCS1 JAG1 CDH4 LHFPL3 SLC6A11 MCM5 RRAGD STK4 BRIX1 TACC1 MT1X CDC20 CCNG1 GTF2A2 MAGOHB HLA-B CENPN BCL11B PDLIM7 ELOVL1 HDGFL3 EPS8 SNRPA1 DDB2 PPIL1 ENKUR MRPL11 FAM111A SAE1 PRKCA REV3L AKT1S1 FUT9 LRRCC1 HLA-E PLAAT3 SPCS3 BNIP3L COPS3 RORB MIS18BP1 HPS1 TUBB6 BEX4 CCDC85B SLC25A1 RHOB CALM3 MAGED1 NUDCD2 SHMT2 TMEM245 MCUR1 RPL6 FAM184A MARCHF6 USP39 BTG3 ELAVL4 IFI27L1 ITGB5 FAM107B DPP7 TBC1D1 PSMG1 TIMCC GRB2 PTPRT AURKA PFDN4 HOPX RBFOX2 ZFP91 VAMP3 TYRO3 SRRM1 ARHGAP33 ITGB3BP ARID1B PPIG CKB IFITM3 DCX SOX21 LRR1 PAPOLA DBN1 CERT1 S100B ITGB1BP1 TCF12 ZC3H18 HILPDA PHYHIPL TIMP1 USP48 FAM89B LBR ARHGEF7 DNTTIP2 GAREM2 FAT3 TP53I13 SGO1 CCNB1 DBX2 KIF4A MCM4 VEGFA SF3B2 C2orf80 LSM4 EEF1A1 TUBB HIGD2A NTM SLC27A5 PHC2 TUBA1C CHPF RAB9A KRR1 ZMIZ1 PSMB3 UCK1 SNRNP25 DESI2 CDT1 TOLLIP VPS29 ERGIC2 MYO9B ANP32B KCNQ2 IPO8 TXNIP ZFAND2B HNRNPR CAMK2N2 HSD11B1L PLCE1 GATM SEMA6A LYN WDR1 NIBAN1 KANK1 PKMYT1 CARD19 TLE1 ADAM9 POLR2H LAMA4 SPC24 TMEM126A HNRNPDL EIF3B BARX1 EIF2S1 AMDHD2 ILK SERINC1 PTPA PRRC2A RRM1 TUBB2A PTOV1 ZNF714 COX14 ACADVL MAT2A BDP1 UQCC5 UPF3B ACYP1 LMO2 CERS4 SUGP2 HNRNPM CLDN5 EPB41L2 TCERG1 GRB10 SVIP IDH1 ABHD2 SCAF4 GSPT2 ENO1 CHST7 SF3A3 STMN4 CHD3 PRDX5 NKAIN3 EBNA1BP2 POLE4 RAB31 STMN1 PFKP TIMM10 TYW3 CRMP1 BANF1 NAP1L1 RSL1D1 SAFB MTRFR MEGF10 COL23A1 UQCC3 LYSET ANGPTL2 DTL BASP1 H2AC17 GTPBP4 ZEB2 LARS1 PNMA1 KCNF1 H2AC25 JPT1 NAE1 SKA2 PCM1 CCDC34 NUCKS1 TSLIG3A RNASEH2C SRSF2 POLR2F DHCR24 INAFM1 MMP24OS NOLC1 OSBPL11 MTCH1 RPL23 TCEAL9 ACAA1 AHI1 SMC2 FOXN3 HSP90B1 SON TMEM11 TRIM9 POLD3 RRM2 ACTG1 SRRT TFDP1 AURKB HIP1 TMEM258 CARMIL1 ZNF638 UBAC1 SHISA4 TMEM97 RFC3 TUBB4B CYSTM1 DPF1 NFIX EMD BCL7A SLC35B2 TM7SF3 H2AZ2 DIAPH1 NTHL1 MRTO4 CADM4 SLC22A17 TP53I3 TUBA1B FNBP1L ATCAY CHCHD3 ZNF708 LAPTM4A ACADM CSNK1E SEZ6L PLEKHA5 MSANTD4 XPO6 SNX5 CTNND2 SMS PSAT1 RBFA ARF1 SSB RNF145 RIDA HADHA ACTN1 PDHA1 LIG1 WDR54 CHN1 PPP1R1C ST6GALNAC5 CYREN RABEP1 PPP5C LRRFIP2 RNF13 BCCIP NUP107 MAGI1 NME3 MYH10 CIRBP TRIM8 H1-10 MANF RHOT2 MAP3K13 MED10 SOX6 KCTD20 NSD3 FMR1 SLC1A2 BDH2 RBM42 UBA2 NOTCH1 TTC28 EXOSC10 GLUL CTBP1 CHTOP MYCBP2 OTUB1 FNDC4 SPIRE1 KCND2 PODXL2 SAT1 SPOP AAMDC POM121C NUCB2 OXCT1 SLF2 UQCRC1 TFRC HIRIP3 GART FUBP1 CHMP2A KIF22 CKS2 WTAP RAB34 SEC16A PSMA7 CLSTN1 CAPN1 ORC6 SYT1 H1-3 KIDINS220 CCDC167 OAZ2 ELP5 GPR155 NDFIP1 CHLSN SIRT2 WAPL HNRNPUL1 H2AX MAP1LC3A DYNC2I2 HMGCS1 TSR1 DYRK1A UBE2H ERH NREP BNIP3 DDX21 PPM1G AQP4 IARS1 EIF4EBP2 BMPR2 CDC45 RPA1 YME1L1 MTSS1 DLGAP4 ZNF106 ZRANB2 ROBO2 MRPS18C PDS5A PFKL SRGAP2C CADM2 IMMT PIK3R3 BAZ1A SIVA1 HNRNPA3 RABAC1 UBE2T STX12 POU3F2 PBRM1 WASHC4 MCM3 MNS1 AKT1 CNOT7 FGFBP3 WDR43 TAF1D CSRP2 USP7 RBMX MAML2 CYB5B NCAPH RPP30 NUP214 N4BP2L2 DCP2 PSMG3 THAP12 ATP1B1 GMPS NAP1L4 NUDT8 RPS11 HMGN2 MAPK12 TOP2A RNASEH2B H2AC20 CHPT1 CCND1 TMEM14B C9orf40 PA2G4 UHRF1 PKIG ARX TROAP SIPA1L2 RHOC SDHB CDKN1B SPATA6 CST3 DNAJC2 ARL4C RFC2 TMEM106C POLE3 MTA1 S100A16 PLTP NBDY LMNB2 TMEM59 NSD2 ANKRD26 COMMD4 CELF2 LGALS3 APOO TYMS SLC1A3 FBXO5 KIFBP MRPS12 STK24 RAC3 SCD DDIT4 PRR13 SOX8 LDLRAD3 PABPC4 CENPW BLM NAA20 NDUFB2 MASTL LDHB MMP16 BRCA1 PLP2 CYTH2 SELENOW KIF2A SIGMAR1 GTF2H5 SNX8 PFN2 TMX1 RABL6 FNBP1 THY1 S100A13 ARL6IP5 TSKU DDX42 ZCRB1 CDK11B SEPHS1 NINJ1 PSMB6 DNAJC21 MAD2L2 BIRC5 PSMG4 NRCAM PEG10 ARID4A MKI67 MZT1 TFAM RTN4 HOMER3 USP11 WDR76 PDLIM4 CACYBP NRGN COPA NCAN SORBS3 BMP7 RB1 TOMM70 BUB1 EIF1B NANS NSMF HACL2 TPGS2 AMD1 PREPL INIP CXCL14 NFIB KRTCAP2 CDK5RAP2 NDRG2 STRN ECI2 CDKN2D NT5E UFD1 ACAP3 SYF2 RAD1 UBL4A MAP1B ANAPC15 PSMB7 ITGA6 DYNLT2B REPIN1 EIF4A2 CEP295 CTNNA1 ZMYND19 TNRC6C SH3D19 DEK SPON1 HADH BOLA3 ARHGDIA LMNB1 ZCCHC17 GNA11 VKORC1 PPDPF MRPS10 MATN2 PPP2R5E RPS13 TMOD2 GTF2I TP53I11 SCRIB NRAS RPS27L SYNE2 FUCA2 KMT2C TRAF4 GABRB3 P4HB DNAJA1 ANK2 PARP1 PMP2 RWDD4 CERS6 RND3 QPRT TMEM9B HEPACAM SRSF5 ALG8 IGFBP7 TNC TMEM60 ANXA2 XPOT RUFY2 IFT81 POR MSL1 MCM8 SEMA5A DDX23 ADNP WSB1 FREM2 GANAB RPL15 DHX15 SF3B4 PRDX2 PROX1 SPARC IDH2 PARP14 TCP1 CD320 NOL7 GPATCH4 GINS2 PIP4P2 RPL39 IRS2 NPAS3 MGME1 HELLS GLI3 PDCL3 CENPX SHD PMP22 NRM SAFB2 MPZL1 YWHAH SDHD CKLF RBM39 MPHOSPH9 COA4 CCNE2 HAUS1 MOB1A PCSK1N ATXN2L LUC7L2 CBFB GALNT11 SERBP1 MCOLN1 PTGDS BOD1 GABBR2 EAPP MRPL42 TMEM18 GNAQ IMPA2 ASPH ARHGAP31 GTSE1 MMP2 RNF126 NUCLEOLIN BTBD6 LRRFIP1 CHIC2 KCTD3 MBNL1 MTDH F2R GSTK1 LIMA1 ANAPC11 FAM199X FBXO21 APPL1 ATAD2 MRGBP CCDC112 ASB3 GSX2 HNRNPD CYCS CDCA7L S100A6 FANCL TCHP TGIF1 NUP58 MGST3 RLIG1 BTF3L4 DDX27 NUMA1 TMSB15A CDCA3 SAT2 HMMR THRA SDHA NFATC2IP TLCD1 EIF1AX UBE2C ECH1 BTG1 PTMA NEDD4L TAGLN3 LIMS1 HES6 IGBP1 FTH1 SPC25 TSC22D4 METRN SAC3D1 PTPRZ1 PGRMC1 HNRNPUL2 EMC9 SOX9 LONRF1 SDCBP FLNA PURB SNRPG DNM3 CRIPT SCARA3 MAGED2 SF1 ZNF43 RAMP1 STXBP3 NUDT5 ICMT NUBP2 ACYP2 IPO9 ELP6 CLCC1 SCGN DTNA FAM229B OLIG2 NTRK3 GLRX2 RRP15 OGDH MCM6 LRFN4 NSMCE4A OSTM1 PCNT XXYLT1 ETFRF1 CAMK2N1 LSM5 PSMB8 CKAP5 ID4 ARID4B MXD3 EPC1 ROBO1 PPP2R5A SLC12A2 ACOT7 S100A10 PSMD1 NIFK CWC27 GUK1 TBCD BLOC1S4 REXO2 MAP4K4 STX10 ETV1 SYNCRIP NSL1 SRP9 CENPA AGPS CCDC137 UBTF SREK1IP1 GNL1 VPS4A CUEDC1 EIF4G3 PAQR4 FAM181A HEXA ARL2BP RGMA ADISSP SAMD1 CDKN3 HNRNPK CACNG8 HP1BP3 GMNN AKAP12 SOX5 SUCLG2 BUB3 BEX3 RHEB GALK1 SRSF4 WEE1 SQSTM1 PPP2R3C KHDRBS1 STAG1 YEATS4 KAT6B NIPA2 CBX3 ABAT MFF H1-4 SKA3 STX2 POMK MRPS2 PTN NELFB RSL24D1 SIPA1L1 CSPG5 SFXN1 XRCC6 MBD3 KIF15 FAM161A DBF4 B4GALT2 MAZ TP53 CUL1 CAND1 DEGS1 SUMO2 TIMM50 ZNRD2 XRCC2 GPM6A DLGAP5 INCENP RPL22 GSTA4 MIDN COA1 PNMA2 MTF2 SPATS2 IVD MT3 IK MYO10 PRKDC HSPH1 LSM14B PDIA4 RSU1 HSP90AA1 RGS6 CRKL PPP2R2B TRIP6 PSIP1 PCDH17 RBBP7 TMEM276 RB1CC1 DUS1L BCHE SMOC1 NPNT HDAC2 CRYAB SLIRP RSPRY1 PTMS MMS22L COL9A1 CBX5 SWI5 LPCAT1 TAOK3 DNAJB2 SH3BGRL3 NUP188 HEBP2 SOX12 SH3GL1 EFTUD2 MLF2 ACP1 MAP4K5 CARHSP1 SYT11 TRMT10C POC1A NXT1 TARDBP UQCRB SUZ12 VDAC3 TPM4 CMTM3 NFIC DPM2 NUP50 KIN NCOR2 SHCBP1 RHOBTB3 DNMT1 TPX2 SEC11C TOMM5 CCDC88A LYAR MCM2 DNAJC3 SATB1 EIF3F ST3GAL5 CHAF1A PRELID1 ZBTB7A SEPTIN11 PDE4B DAZAP1 RTKN2 LPIN2 PBK HLA-A E2F3 HMGB3 KMT5A BARD1 FMNL2 RAB5A RBM17 ATP1B2 BTG2 TK1 AKAP7 RNPS1 ADM DHFR CHAMP1 UBR7 DDX24 SYAP1 ATAD5 HEPN1 MPPED2 PLPP3 CCDC50 PSMF1 ACOT13 VAMP2 PSMC3 COX8A UBXN6 TAF9 MRPS18A NCAPG2 RAB29 FKBP3 DNAJB1 CCDC80 LSM6 ATXN7L3B GTF3A SMC5 TMEM205 RPAIN PHF6 GPATCH11 EVI5 ELAVL3 GTF2A1 XPO1 RACGAP1 ARPC5 HLA-C HNMT TMUB1 ZMAT5 DYNC1I2 JAGN1 LRRC59 DERA BRD4 PRR11 PIGX ANXA5 RAB8A LMO4 TMEM256 GNG4 MIS18A LGALS1 TM2D2 SMC3 PPIF PGP CCDC59 CDC42BPA ZNF292 CKS1B CHEK1 CINP RPA2 MDH1 MBD4 KATNAL1 ARID1A ATP6V1H LUC7L3 GDI2 BEX1 KPNB1 ITGAE ARF6 SMARCC2 DPYSL3 SUPT16H ARGLU1 RANBP1 PAFAH1B3 MPHOSPH10 EMC8 GNG7 ARL6IP1 MACROH2A1 NUP88 ACTL6A CBX1 BAZ2B P4HA1 NOC3L TTF1 PAIP2 ILF3 GATAD2A GLCCI1 GNL2 GAD1 CNPY2 REEP3 DSN1 ZNF680 TSN ZNF462 RAD21 DCTN3 BUB1B MARS1 MCM10 SNX27 HNRNPH3 WIPF2 SCP2 PNRC1 CALD1 SNRPB2 SCAMP3 MMD KNSTRN IPO7 HNRNPA2B1 KNL1 ANAPC5 ZNF639 LTBP1 FAF1 NABP2 TXNDC17 H3-3A PNISR SLC35E3 MXD4 VPS26A PRPF4 GAS1 NDUFA6 TCAF1 TCF4 GFER RSBN1L POP7 MICU1 EIF5B PARP2 NSRP1 EDNRB PPP1CA KIFAP3 GJA1 SMCHD1 CCT5 PPAT RANGAP1 PSMA4 FOS C12orf76 HMGN3 FYN HSPA5 CPNE5 EZH2 SVBP GSS EPB41L3 GPR137B NUDC RPL24 SREK1 GIPC1 UBL3 PLD3 NQO1 IER5 STK39 METTL23 LY6E LSAMP KLF12 GPAA1 PRMT5 ARMCX3 FBXO11 GUSB SCN1A VRK1 TSHZ1 CLU RPA3 H2AJ CPSF7 INO80E RFC1 ARHGAP35 ABI1 IPO5 EIF2AK2 MYT1 TTC3 AIG1 RANGRF SLC75A1 POLD2 KAT2B SNRNP40 IFT57 RCOR1 LUZP2 TM7SF2 SC5D PHPT1 MRPL52 PNN ERI1 NCOA4 IDH3B RUVBL1 CCDC14 FARSB TCOF1 GRIA3 IRF2BPL FRMD4A SOX11 CLSPN ARPC5L DCLK1 CENPB NDUFAF6 TOR1A PAPSS1 CDC25B HMGCR IP6K2 RMDN3 CELF1 MYH9 DTYMK DNER PTGFRN PIH1D1 CDKN1A SOX4 SLC16A1 SRPK1 SCG3 SCO2 ZKSCAN1 CCS RPN1 TOMM40 FADS1 SDF2L1 C1orf35 PEX39 DLX5 STRAP MAPRE1 C12orf75 TSLIG3B LEMD1 CENPE ACSL3 FAM111B SGCE RNF4 SCD5 TMA16 GNG12 CPXM1 SNX22 DIAPH3 TFPT PHRF1 TOP1 ACAT2 LSM3 LITAF CLIC1 VEZF1 CHST11 NR2C2AP DCTPP1 NIN NUP93 RBBP8 PRCP C19orf25 PDS5B DDX39A CDCA7 ATP6V1G1 TMPO ADGRB1 MRPL18 PON2 PTPRS BRD3 EFNA5 SRSF10 VCL TNFRSF1A CDCA8 SHC3 SLC20A1 GSPT1 HIPK2 PRTFDC1 NETO2 RDX ZC3H15 VHL YIF1A MYO6 PKIB GIT1 RHOQ SCG2 BRCA2 DDX46 UTP18 MAP9 RNMT ARL6IP6 NPEPPS FAM181B MLLT11 UPF1 FAM171B TRIP13 UBE2G2 LRRN1 GPR161 ECHDC1 EIF3A OLFM1 UTRN ARPC1A MYL12A CHD9 NUSAP1 CDC42SE1 ADRM1 RFLNB LMF2 SEPTIN10 KNOP1 AFDN APC ING2 ORMDL1 SNX7 VCAN RPL34 ITGA7 ILF2 RPL5 CNN3 PKIA MBD2 AFG3L2 MRPL4 SPAG16 KIF3A PABPC1 HSPA8 ODC1 SLC71A2 OARD1 JMJD1C ALDH2 POLR2B LRIG1 CENPF ALKBH7 GNPDA1 IFT22 KBTBD2 PJA2 KLHDC3 HAT1 TIMM8B EEF1E1 SRPK2 TCEAL4 COA8 MEX3A IER3IP1 SLC2A4RG CCNI HNRNPAB RGCC CD81 TFDP2 TRAPPC6A MTR CD63 SMC1A SLC39A3 TAF6 RBPJ CSTF3 MAGEF1 EXOSC9 RCN2 FANCA RAD51C TACC3 KMT2E ATE1 SF3B3 EZR TRAP1 MTHFD2L CDCA2 CDC6 RFX4 C11orf96 LDHA NRDC GABARAPL2 IFT25 CTDSPL2 ASPM NCAPD3 CMSS1 PNKP HMGB1 BRAT1 ARLN RSRC1 HSPD1 VPS41 GPD1 ARID5B APOE HMGA1 HNRNPH1 RALY HIVEP3 KIF14 FEZ1 FAT1 SACS SARAF SCCPDH DCUN1D5 DLX1 DAAM1 CHCHD2 POLR2C PALM BAG5 KRAS SMAP2 U2SURP MAP7D1 C21orf58 G3BP1 CCT8 RELL1 AHCTF1 CENPC ELOVL2 LCORL MCMBP HNRNPC GRINA JPT2 DPM1 CHDH KMT2A UBAP2 AKAP9 HIGD1A MSMO1 HPF1 TTL NOC2L PRPF19 PSMC3IP QDPR PTP4A2 ZFAND6 SERPINE2 NPC2 RBM12 G6PC3 AGTRAP IKBIP MRPL17 RUVBL2 NOS1AP CETN2 ELF2 ZNF738 KLHL4 GNB4 E2F1 DLL3 CYB5A MXRA7 STAG2 PSRC1 FH SYPL1 OAZ1 CTPS1 CDC27 CNOT3 PRNP EMP2 GTF3C5 HTRA1 SRSF6 WSB2 BLVRB ARFGEF3 NDN REC8 PINK1 DPP6 SRGAP1 UCHL5 NDUFC1 ARFIP1 RRP1 KIF2C NICOL1 DSTN RAB3IP PHLDA1 FAM162A RFXANK GINS4 SERPINH1 HDGF CEP55 SART3 KLHDC2 TBCB TXNRD1 NSA2 ANXA1 TCF3 NCAPD2 ZNF827 CCSAP DCAF13 CKAP2 CCDC106 SPDL1 SF3B6 DDAH2 CDC42BPB DUSP4 COMT CDV3 MLH1 CCM2 FANCD2 RPL35A RAP2A MPC1 KIF23 SPATA33 ALDH7A1 A2M TMSB10 NLGN3 NAA50 H2AZ1 TSPAN7 MYO5A CISD2 TRA2A LIFR CXXC5 RAB2A RBM14 SLC10A4 FJX1 GNG5 MSRA ADD3 ENOSF1 LFNG TIMM9 S100A11 PSMD2 ANKRD11 ACER3 PIK3C2A SNRPD1 TMEM132A TSPAN4 UBN1 PFN1 MARCKSL1 DKC1 RAB5IF SSRP1 GPN3 CENPU LAMB2 LAMP1 BAZ1B CENPQ ATAT1 PSMB9 E2F7 PTBP1 GCC2 PPIH C1QL1 NUDT1 GSTO1 RFC4 PRKAR2A PSME2 ZCCHC24 CPAP TMX4 HNRNPU H1-2 WBP2 TNFRSF12A PCCB MLC1 GSTM3 RUFY3 AARS1 ASAH1 CAMK2D USP1 MPLKIP TAF15 GLRX5 DIDO1 ORC3 DNAJC9 CEP170 SRSF3 PUSL1 NT5C3A MAP3K20 CPSF3 SRPRA EVA1B HNRNPF SNRPD2 NKAIN4 COL4A2 GNAS CD9 SLC6A9 ISG15 MCC ADAMTS3 SLC4A4 GGCT EIF5A DLL1 SRP14 KHSRP FUOM LRRC58 EFEMP2 ECI1 WBP11 RPL36AL CDKN2C CEP135 SDC3 NIPBL HSP90AB1 FABP5 DYNLL1 BRI3BP ARL2 RBBP6 ID2 NAA15 SNRPF TNR HLTF MYBL2 IFNGR2 FN3KRP COL11A1 PAXX NUF2 TRIL C12orf57 ZNF326 RNF213 COLGALT2 PGD DLG5 RCC2 STIP1 HNRNPA1 HTATSF1 FOXM1 LAMP2 RPS6KA2 MT1E KDM1A SYMPK DDX17 AKR7A2 RHNO1 PAM GPBP1 NAGLU CASP8AP2 PAQR8 UBE2I RPP25L BTBD17 CDK1 MRPS15 RAD51AP1 VIM UBE2S EPRS1 ADSS2 ZBTB20 XRN2 ANKLE2 PAICS THAP7 RBM6 MELK NFYB MEST FEZ2 ZYX H2AC12 HADHB CIP2A COX7C MIEN1 LSM1 BLVRA PDLIM2 STT3B ACTN4 VPS72 TEDC1 DST H2AC11 TOPORS CSTB RPL13 CEBPZ FANCI NDC80 ITGB8 SGO2 RIC8A MPV17 DOK5 MORN2 ERC1 CASP3 SESN3 KHDRBS3 TERF2IP LRP10 BORCS7 NUP62 CCNA2 FIP1L1 TPP1 ENY2 TIPIN EXOSC3 TMEM107 LRRN3 ASAP2 NXPH1 EXOSC6 DDX18 KLHL23 TEX30 REEP2 CCP110 CHD7 NACA HNRNPL H3-3B NTAN1 PCNA NT5DC2 MICOS13 RTN1 ABRACL PHIP NELFE NRBF2 VAMP5 TOP2B DHX9 BCAN CNIH2 MEA1 FAM3C ARHGEF9 PHLDB1 EPN2 HEXB NCAPG ING5 ZIC1 COX7A2 DNAJC7 NCAPH2 PLIN3 CRISPLD1 NOVA1 NIT2 HSPB1 CBR1 SMIM29 UBE2J2 NRIP1 MRPS26
Column: Table2.xlsx-cluster_markers-Unnamed_1; Table2.xlsx-cluster_markers-Unnamed_9

Paper: PMC13008933
